Paper: PMC10228731
Gene lists read by software from the paper's tables and supplementary files (Rummagene). Names were converted to human gene symbols, whatever the organism studied; row order is not kept.

Column: DataSheet_2.xls-Periodontitis-vs-Control-diff-p-gene_id
Caption: sequences for qRT-PCR analysis were purchased from BioTNT (Shanghai, China) and were shown in **Tables S1, S2**  Click here for additional data file
Genes (1662): PGGHG, FBXW10B, TOX, ROR1, KCNA5, SLFN11, PTGER2, NXF3, MYL11, WNT11, ACTN2, PLPP4, RAMP3, PAQR8, SLC46A2, GYPE, TENM1, CNIH2, TRPM6, MEOX2, TMC5, HS6ST2, IGLL5, BPIFB4, ORAI2, SLN, SLCO5A1, PKP3, TRPV6, MYH7, KCNJ10, KLC3, ALDH3B2, GSTA4, COL3A1, S100Z, SYT17, ABLIM3, SCNN1G, ACAP1, LAMC2, TIMD4, CDHR4, CNR1, CYP4F11, CEACAM5, MEF2B, TUSC3, CHST2, ST8SIA4, PLA2G2D, FMN2, PITX1, LRRC7, TTN, ESRP1, CD207, MYL1, QPCTL, FAM162B, RGS2, ARID3C, CDH8, TXNDC15, RDH10, P2RX6, HBEGF, PNLIPRP3, PSCA, KLHL14, HHATL, COX6B2, EXPH5, HAO2, CRLF1, FGF7, GLIS1, TMEM63C, CHST11, ACP3, TMEM108, PAK3, ADAM12, SLC19A3, ALX4, DKK1, ATP4A, PPP1R9A, MYOT, IL12RB1, RORB, CDON, ROPN1, HIF3A, SPTLC3, JSRP1, CLEC4F, LPXN, GALNT14, IGFL2, ABCD2, SLC6A11, ANO4, OGN, PIRT, LOX, TPTE2, SAMSN1, SCN11A, SPARC, MUC4, SLC16A1, BTN1A1, HAS2, DUSP4, RUNX2, PTK2B, PAX9, PRKAG3, SERPINB13, GLDC, VPREB3, EVI2B, ISM1, GIPC3, CNKSR2, AGR3, CXCL1, CBLN2, EDN3, MAP2, BCL2L10, CCDC9B, UNC5A, RGSL1, C6orf132, CALHM1, NTRK1, FOS, POU3F3, ANGPT1, TAMALIN, CHPF, CHRNB4, IRS1, ARK2C, CBR3, SPX, NFIX, NICOL1, ATG9B, ACTA1, SEL1L3, BMP6, PPIL6, FGFBP2, CREB3L2, CACNA1C, KLHL6, BHLHA15, PDIA4, DERL3, SEC14L5, GJB1, ST6GAL1, ITGAD, C3orf70, JPH3, HTR7, TNNC2, BEX5, RRAGD, ALX3, TGM3, CRISP2, GYS2, SFRP5, DNAH11, RRBP1, MRGPRX3, C10orf67, HS3ST6, JCHAIN, LMX1B, ADSS1, TYW1B, DNAJC6, IL10, MYH2, FNDC3A, HMGA1, PCP2, SOX10, NID1, NKX2-3, PDE4B, FOXD2, DMBT1, ANXA8L1, TMEM178B, GPR85, DLL3, ITM2C, HTR6, RPS6KA6, TMEM40, ATP2A1, WFS1, CNR2, GPRIN2, TMEM119, YOD1, SH3GL3, LAX1, TOX3, KRT9, ASPNAT, THBS2, SLC1A3, CEBPA, TNFRSF21, CSTB, LAMB4, PYHIN1, EMILIN1, GPC6, CASTOR1, EAF2, ADGRG6, OR1F1, PPP1R27, TMEM132A, DPEP1, NPY1R, CCL25, TYRP1, AMER2, CPNE8, GPR160, TFAP2B, VIPR1, WEE1, PLAAT1, C6, FSTL1, EN1, RIBC2, CLDN19, CAMSAP3, VSIG8, ENTREP1, RNF223, ZBTB38, SYVN1, SEZ6L2, PRR15, SLAMF6, KRT1, SDF2L1, LY6G6C, ADGRD1, TMEM198, ADAMTS20, TNNI2, KREMEN2, PKD1L2, TMEM100, RAC2, MPPED2, GTSF1, ERO1B, DRP2, GAS7, MIXL1, C4A, GREM2, KPLCE, SAA4, ERBB3, COX6A2, SMAD6, CLVS1, MCHR1, FMOD, MEIS1, SYT12, IL22RA1, CSRP3, OR2AG2, ATP2B2, RGS1, MXRA8, CIDEC, FHOD3, ADH7, BATF, ATAD3C, LRRTM2, ADGRG5, GALNT8, UBD, DES, CD38, MFAP5, GNAO1, PAEP, PIEZO1, COL5A2, SACK1C, SHISAL2A, COBL, NGEF, PAX7, CRACD, CAMK2B, SOCS3, PLAUR, RAB3B, GRIN2D, PTHLH, EGFL6, AGBL1, PRSS12, GRHL1, NEB, PTPN20, EPS8L1, COL6A5, MLIP, DSEL, CC2D2B, HSPA13, ULBP1, ACY3, BARX2, ATP2A3, TBC1D3G, RSPO4, SMPDL3B, ACOXL, ALOX15B, SMAP2, TSC22D1, LEMD1, USH1G, PYCR1, DIRAS2, AQP7, QRICH2, SELENOM, CES1, PCED1B, KIAA0040, NCCRP1, PTCHD4, ERLEC1, SCARF2, SPOCD1, BATF3, SIK1, FHAD1, FBP2, TNNI1, CHRNE, F2RL3, RASGRF1, ST8SIA6, CSF2RB, SLC9A3, KLRG2, FOXN1, C1QTNF7, CCRL2, IGF2, CHRNA3, CDH3, ALOX12, MS4A1, ARSL, ISL1, CPZ, TMEM154, SMOC2, OBSCN, DSC2, RASSF6, EDEM1, NEK6, DENND2C, CLEC12B, SPRY4, MGAT3, MXD1, TP53AIP1, JAK3, ASB15, CNNM1, KCNH4, PDZRN4, RAB23, ANGPTL5, MEGF9, ANGPTL6, ZBED2, CRMP1, UGT1A7, ARHGEF4, IER2, TMEM156, BEST3, SCNN1B, STAR, PMEPA1, WNT2, ADM2, LCTL, FUT3, DSP, BSPRY, EPHA7, PTK6, HS3ST3A1, RORC, TFAP2C, CTH, LDLRAD1, CD1A, IL36B, TNFRSF13B, JUNB, ASB5, P2RX1, MAMDC2, FAM3D, L1CAM, GARIN5B, BTC, IKBIP, CEL, ADH1B, FLG, NLGN1, EMX2, OTUB2, CRYBG1, PAX5, NCAM2, SPINK5, NOS1, ICAM2, MAB21L2, CLIC3, PHYHIP, MSC, EPB41L4B, POU2F2, SYNGR1, ARX, FNDC3B, SSTR3, CFB, CD27, ALDH1L2, SYT8, C17orf107, FAM184A, RGS4, UNC5C, TNFRSF6B, MINAR1, CPXM1, ASPN, TNNT2, VIT, KCNN3, DCC, PTPN7, NPC1L1, SLC2A9, CD19, FDCSP, ELOVL2, KCNG1, BFSP2, PIP, RPH3A, CD1E, KRT79, CHRDL1, TMEM74, KCNJ13, IRX2, ADAMTS3, MOXD1, SPTSSB, KRTAP3-2, RANBP17, P2RX7, PSG4, SLC39A14, PLCD1, POSTN, IL17RE, NKPD1, TCP11L2, SLURP2, EPCAM, PITPNM3, KCNK7, TCL1A, TMEM184A, PCDHB7, SCPEP1, SERPINB12, CBLN1, KLK11, SOX6, CCL28, CYP4F22, DKK2, TMEM200C, ZNF185, LDLRAD2, CLDN17, TMOD4, PDLIM3, KLHL40, ASPHD1, GUCA1A, DIPK1A, PAMR1, INHBE, TNFRSF18, DOK3, FOXP2, SACK1F, CCN4, RGCC, SGIP1, GALNT12, GGT1, ARHGEF26, GPD1, CES2, SUCNR1, ABCA13, ADGRV1, GIPR, TNFRSF9, HSH2D, IKZF1, P4HA3, SERPINE1, ACER1, IL7R, MYOC, NOPCHAP1, MUC21, CTTNBP2, SACK1G, GPR176, PCOLCE, RGN, PRR15L, HMGCLL1, CPA4, DOCK2, FZD10, CRACR2B, DNAJB9, C7orf57, STAP1, ADAMTSL3, GPT, ZC3H12D, WDR49, STK33, CLEC2B, FNDC1, FCRL5, KLB, CTLA4, UNC80, SP140, GRPEL2, IFNAR2, TENT5C, SLPI, KCNC1, TSPAN8, HSD11B1, GRIK5, LBP, TMEM79, PRR16, IL23A, CASP14, ENDOU, CFAP57, LUM, BIN2, MAFA, MCOLN3, CFAP54, STRA6, DYRK3, MAGED4B, SERPINI1, XBP1, ENTPD2, PDPN, XDH, NXPE3, MAG, COL1A1, NAALAD2, SCUBE3, TRPA1, CXCR4, ENG, RAB25, BANK1, SGK1, HAPLN3, GP1BA, KCND2, TMEM132E, H2BC9, TPSG1, OCLN, VWA5B2, UBL4B, KDELR3, PKNOX2, SSTR1, VWA2, CRYAB, PTP4A3, DHRSX, CYP4X1, CIDEA, MT1G, SERPINI2, DEGS2, SBSPON, TBX3, COL26A1, LRRC3B, SLC2A10, BRSK1, EGR1, KCNMB3, GRIA2, TUFT1, CHRNA4, SLC39A2, NKX6-3, HID1, RGS22, SLC13A4, PPP2R2C, CYP4F3, KIF21B, POU2AF1, RASEF, OSTN, CLIP4, DCAF12L2, FAM25C, MT4, TAS1R3, OXCT2, OGDHL, TREX2, SFTA2, SH3TC1, HMGCS2, UNC93A, IKZF3, CHST15, KLF8, CTSH, GADD45B, TOGARAM2, ICAM3, TRIM69, LMOD2, CTXND1, ADAMTSL2, KCNA6, C2orf66, LY9, CIMAP2, NEBL, CLDN14, SYT14, NNMT, SOAT2, SLURP1, GPR78, ZNF275, CACNA1S, MEGF10, GLIS3, SMTNL1, KIF26B, KERA, RIMBP2, ALPL, MTHFD1L, TNIP3, SLC35F1, TPPP, PRSS21, POU3F1, FCER2, ZNF497, ST6GAL2, CD48, ADCYAP1R1, GXYLT2, MPZ, IVL, KBTBD8, CYBA, VSTM2A, SRMS, SMIM10L2A, LIME1, PLPP5, MYH6, ADAM28, APLP1, NR1D1, CTSV, ICAM1, SCEL, ENPP6, QPRT, APBA2, NRK, KRT13, SULT1E1, ADAMTS15, MAGEL2, MAP1LC3C, TEX11, SLAMF7, PRKG2, NMRK2, ELFN1, MYO18B, MATN4, CCDC88A, ADRA2C, TCIM, MLANA, WDR17, ZBP1, BAIAP2L2, INSYN2B, RAP1GAP, C2orf72, GRHL3, UNC13A, THBS4, IL6, IL19, PCLO, PRKCG, ADAMTS2, PDK1, LGALS7B, INHBA, BNIP3, VMO1, SLC5A9, ANKRD1, ADAMTS6, MUC15, CD79A, ACSM6, GALNT13, RHCG, KRT31, FGL1, CYP24A1, FOXF1, RIMS4, ESPL1, COCH, BCO1, GRB14, ADD2, EMP1, C9orf152, IRAG2, DNAI3, VSIG10L2, CNTNAP3B, WFDC1, SDR9C7, C1QL1, MEIS3, GAD1, TAGAP, KCNJ5, RGS13, RFX8, TMEFF2, ABLIM1, TGFB3, CDH11, ST6GALNAC4, GREB1L, CRCT1, PDGFRL, MAP4K1, P2RY8, PXDN, DENND6B, OTX1, SLCO1C1, SPINK9, GCSAM, CLPTM1L, TMEM163, FLRT2, VAV3, RGPD2, CYP2C19, CSTA, EPDR1, TG, SAA1, CP, CDKN2A, SLC5A10, PLEKHG2, SLC6A17, GPR183, WNT4, TXN, RAET1L, TTC22, PCSK2, S100A14, NBPF4, DDAH1, SATB2, KRT4, IL20, PPP1R1A, IL1RN, OLR1, AMN, AOX1, EIF2AK3, SHISAL1, AKAP5, TPBGL, GGT6, TRIM55, CRELD2, AHNAK2, CXCR5, PTPRCAP, PTPRD, SLAMF1, SNCAIP, CEACAM21, STRIP2, CHST9, HLA-DQB2, TSKS, SRGN, BNIPL, VNN1, MMP11, CILP, STEAP1B, SLC9C1, SLC25A48, KCNN4, BLK, HDC, CALN1, COL25A1, SELE, PCDHB10, MC4R, ZNF280A, LRFN5, MYBPC1, SULT2B1, SSR4, BAMBI, SP5, PDGFRB, OSGIN1, CYP27B1, GLCCI1, TACC2, NKAIN1, C11orf52, DLK1, PHEX, MYH8, COL9A2, SLC38A4, DPP6, INSRR, KLHL33, TBCEL, CSMD2, HMGCS1, SIDT1, TCN2, C5AR2, SCAMP5, RAI14, SLC1A5, TGFBR3L, SFRP4, DENND3, CEP128, UGT1A6, SLC25A21, RNF222, ITGAL, GLRX, ADIRF, KHDRBS2, CILP2, KLHL41, IGFL1, PGLYRP2, DCX, ADIPOQ, A1BG, SERPINA5, HOXA7, HEPH, KRT19, DCDC2, E2F5, PAX1, LRRC55, BMP8A, CWH43, SMIM3, PMEL, PCP4L1, SUSD3, HHIP, MAPK15, KCNA3, SIGLEC12, ART3, RNF112, CRYBB1, RBM11, CYP2J2, ATP6V0A4, COL5A1, PDIA5, HAGHL, LRRTM1, APOBEC3A, CXCR2, AIF1L, TXNDC5, UTS2R, ARSB, KRT32, SFRP2, AZGP1, CNTN3, CFI, ITGB3, RAET1E, ZNF273, SLC17A9, SLC24A5, CD79B, TMEM215, NEDD9, SMIM5, ABRA, TMEM92, GPSM2, L3MBTL4, RNF225, MGLL, TCAP, SPACA4, KCNT1, EDAR, PLA1A, BMP2, PLCG2, SYCE1, DRC11, TGM5, ACTC1, LTK, CRYM, PRDX4, PLA2G5, CYP3A5, MPIG6B, KRT15, PIP5K1B, H2AC25, FTCDNL1, NLRP11, BTG2, RHOH, SOD2, BCHE, BPI, ASPA, BOC, TTC29, TYRO3, C10orf90, PIK3C2G, PIK3R3, TBC1D9, OBP2A, C12orf75, TRABD2A, SPRR3, MYL2, KMO, SHISA8, FCGR2B, FAIM2, LOC107985876, NRP2, ARHGEF16, TRIB1, RAB30, FFAR4, PIM2, FOXC2, C1QTNF6, SDK2, GFI1, SIAH3, CHRM1, CST1, ANKRD29, MLC1, MMP13, CYP26A1, FKBP11, CRISP3, CALML3, SAA2, LYG2, OR51E1, KIF1A, MMP19, IGSF1, PATL2, HJV, IL17C, SLC16A6, CD180, MRGPRX2, HAND2, SLC7A7, PM20D1, BRINP1, MAB21L1, PKDCC, COL4A4, KRT3, HPSE2, CKM, DCT, ANKRD31, LVRN, BHLHE41, FOXL1, PCSK6, MGAT4C, DBNDD1, DUSP2, EVPL, BMP8B, ALX1, ANKFN1, LRRC4, CYTIP, PRKCQ, TMEM132C, BCL2L11, SEMA6D, BEAN1, CCPG1, FIGN, PTPRU, COL1A2, BBOX1, CCR10, CDC42BPG, ABCA8, CALU, MAL, MYCL, SLC45A2, TPST2, PADI1, DPP4, PKDREJ, TMEM52, ATP1B4, TTC9, GDF10, APOD, HHIPL1, CLDN23, ISG20, SBK1, S100A1, CYP2W1, CRYBA4, ARHGAP36, F10, C16orf54, CLNK, KCNH2, CCL22, CNGB1, CA3, GSTA3, DNAAF1, H1-3, ALDH3A1, ZNF215, MUC16, PRDM1, TMEM132D, CADM2, PIGR, P2RY1, MUC7, COL12A1, AKR1C2, EPN3, MMP8, TMPRSS11B, GNG7, EVPLL, CNFN, IGFBP4, LRRC15, TRIM63, ADGRF4, C1orf116, PPFIA4, GLIPR1, HOXB4, GPR21, NR4A1, FUT8, HOXA1, PLEKHG6, BPIFB2, PI16, IL17D, MYOZ2, DAPL1, MT1H, APOBEC2, SULT1B1, AADAC, SLIT1, FAM25A, LRRN3, CDCA7, VSIG10L, HCLS1, FAM20A, TMEM176B, MUCL3, ZDHHC11, ROPN1B, PRSS35, NPM2, MFAP2, SYNPO2L, THBS1, OXGR1, CD300H, CYP2C9, FCRLA, SLC27A6, PECAM1, NKX2-8, DNAJA4, BCAT1, CYP3A4, PDE11A, NUGGC, LPIN3, FAM25G, LGI1, MKX, CHRM4, KYNU, HOXA10, CALML5, GALNT16, BMF, SPAG4, GLYATL2, CYSRT1, LRRC2, CDH16, MAB21L4, OMD, HERPUD1, DNAH8, YBX2, GEM, SOX14, STK17B, BLM, LONRF2, TRPM1, TMEM106A, SMIM11, THEMIS2, COL8A2, ASTN1, TRARG1, CACNG1, TBX4, LIPH, DUSP1, PPP1R3A, IL4I1, FCHO1, CNTNAP3, ALS2CL, KRT77, SLC47A2, VOPP1, SLC5A1, DOP1B, DLK2, CAV3, TYR, CTHRC1, EPHX2, FOSB, ATF5, CHN1, DUSP6, HHIPL2, GPR143, ITGA11, ICAM4, PPL, CNTN4, CLGN, SOX21, PDE7B, SGCZ, SARDH, MYADML2, MAPT, RIMS2, RUNX1, PLIN4, GALNT5, RERGL, ALPK2, PKIB, FCMR, HOXB7, CYP4F12, THY1, TNFRSF4, RTBDN, FBXL16, SPACA9, ITGA2B, SLC41A2, VSX1, XIRP1, TNMD, PDLIM2, FGF14, AFF2, SLITRK5, LOXL2, CR2, KLK5, COL6A6, DENND1C, BTK, HS3ST4, CTSK, UNC13C, TEX14, NT5C1A, PLP1, ERN1, RASGRP3, PLD5, PLLP, SMYD1, WNK4, MYPN, SCIN, P2RY10, CLMP, CLEC17A, LOC102724971, CDHR1, RAPGEFL1, PSMA8, SSTR2, TNFRSF13C, CARMIL3, SLC39A8, THRSP, INPP4A, DRD5, C5orf46, CD69, GLT8D2, CDK14, LY6G5C, CD28, WDR86, ANGPTL1, EPHA6, RIMS1, MZB1, KRT78, CEBPD, SOCS1, EFCAB12, MAB21L3, CCN1, ZFP36, GNG4, PPP2R2B, CCDC33, ZBTB32, CHST8, TUBB4A, PHTF1, TLR9, GBP6, MMP2, CCDC69, CD1C, TXNDC11, FBXO16, KRT33A, EVI2A, RAB39B, ACADL, ARL9, TMEM52B, DLGAP1, KRT20, CACNG4, CARMIL2, IL21R, SLC15A2, FCRLB, C10orf71, NRIP3, ADORA2A, TM4SF19, OTOP2, DDIT4L, APOL1, MYZAP, PLAT, SELP, CRYBG2, C6orf58, RARB, MYDGF, TRIM54, SH2B2, CRACDL, HOXB3, MTHFD2, FCRL3, CCDC92B, TLCD4, FIBCD1, SLC26A9, S100A7A, TRIM29, COL4A3, OSMR, CASQ1, HILPDA, UNC5D, MLXIPL, IRX6, SOX15, RRAD, MMP27, C11orf24, MYB, PLPP2, CD164L2, AGFG2, CSF3, USP2, WIF1, MYOZ1, KCNJ1, PAPPA, RYR3, DOC2B, MEI1, C4orf50, MAOB, LILRB1, GAREM1, LSAMP, TMEM125, DENND5B, PARM1, MYH1, COL8A1, PRKAA2, ARHGAP9, FCRL1, TRDN, BCAN, AQP5, PIK3CG, FAM178B, MADCAM1, LURAP1L, INCENP, IL10RA, HSP90B1, SIT1, CYRIA, TPPP3, SORBS1, GRIN3A, FBN1, ICOS, DSG1, NLRP14, CHODL, C2, H4C5, TNNT3, PAQR5, COL19A1, RBM20, CD72, CD53, TNFRSF17, CLCF1, RNF39, UNC45B, TRAM2, TSHR, NIBAN3, CCDC78, FRZB, FRMPD4, NXPE4, SEL1L, TNNT1, TIMP1, ERMN, KRT34, CYP4B1, CAPN6, ADA2, EXTL1, ADCYAP1, MB, COX7A1, AIM2, FCER1A, SAMD7, KISS1R, RAB33A, KLHDC7B, KCNQ5, LOC112267992, KLF2, VEPH1, ENHO, IL5RA, AMTN, FAM180B, NTS, FMO3, SLC34A1, PRRT4, MAPK10, TINAGL1, TBC1D10C, CRNN, NUDT8, TP53INP1, EYA4, ZC3H12A, HSPB6, EGF, DSC3, SH2D1B, ENPEP, RCSD1, GABRR2, F2R, HLA-DRB5, NPTX2, ANKRD22, HLA-DOB, NNAT, PLAC8, CCL20, C11orf87, STC2, CPNE5, ERO1A, AKR1C1, BICC1, KRT33B, SEMA3D, TNFRSF12A, PNMA2, NECAB2, ENTPD1, SNAP25, SEMA3E, CAPNS2, GRB7, ADGRL3, ZDHHC11B, ODAM, NCOA7, ENKUR, NRAP, FETUB, ZNF365, SIL1, WIPF3, SEC11C, ITPR2, UGT1A10, CNTNAP2, GATA2, STRIT1, ISL2, CHP2, P3H1, GCLM, CGAS, ANKRD33B, PKP1, FBP1, RHEX, RAB11FIP1, CCBE1, CD22, FOXF2, C4B, CXCL13, ZNF536, SMPX, FUT6, NPPC, PNOC, FICD, SLC2A6, ALDH1A1, SOX2, CHIT1, IL33R, CERCAM, MST1R, SLC18A2, HOPX, B3GNT8, CMTM7, PPP1R1B, GFRA3, ASIP, NCF4, XIRP2, ARG1, SLC6A4, MME, CA12, NRCAM, HSPB8, LY96, CNTFR, ATP6V1C2, CRISPLD2, MMP7, FAM86B1, SACK1E, PLIN1, HR, ETNK2, VSIG10, STK32A, SLC7A14, TRERF1, SLC7A11, LAMC3, MRLN, FZD3, LMOD3, A2ML1, LGALS7, FAM20C, PPCDC, GPR27, MUC5B, KY, IRF4, COL11A1, DSC1, FCRL2, ODAPH, SORCS1, FOXI3, EDIL3, SFMBT2, GPX7, LGI3, GLRB, SASH3, LY6D, NR4A2, PRSS8, PAPPA2, PLCD4, SYT13, TMEM263, GATM, AEBP1, SERPINB7, WNT10B, HOXC4, OLFML2B, HAPLN1, ZNF385B

Column: DataSheet_1.docx-1-Gene_human
Caption: ones (IL6, IL1RL1, IL17C, CSF3 and CCL20) and proteases (MMP8, MMP13, and MME) ( **Figure S1**)  Click here for additional data file
Genes (5): COL1A1, COL3A1, MMP8, MMP13, ACTB

Column: DataSheet_1.docx-2-Sample
Caption: ones (IL6, IL1RL1, IL17C, CSF3 and CCL20) and proteases (MMP8, MMP13, and MME) ( **Figure S1**)  Click here for additional data file
Genes (8): C4A, C7, SLC10A4, C5, C6, C2, C3, SLC10A7
